Source: Rummagene, which extracts columns of genes from supplementary tables. Genes are given as human symbols even where the study used another organism, and not in the table's order.

Genes (7): CEBPA, FLT3, IDH1, KMT2A, NPM1, NRAS, RUNX1
Column: pone.0083334.s002.doc-0-Genes
Caption: of NRAS, NPM1, CEBPA, IDH1, FLT3-ITD, RUNX1 and MLL was performed via DNA sequencing. **Table S1**  PCR primers for mutated genes. (DOC)  Click here for additional data file

Genes (6): ABL1, FLT3, KIT, MECOM, PRAME, WT1
Column: pone.0083334.s003.docx-0-Genes
Caption: genes was carried out by nested PCR with the primers and probes listed in **Table S2**  PCR primers and probes for six genes. (DOCX)  Click here for additional data file

Paper: PMC3869765
